Paper: PMC13566409
Gene lists read by software from the paper's tables and supplementary files (Rummagene). Names were converted to human gene symbols, whatever the organism studied; row order is not kept.

Column: v1.xml-Table_1-Gene_name
Genes (37): ADCY10, AGXT, ALPL, APRT, ATP6V0A4, ATP6V1B1, BSND, CA2, CASR, CLCN5, CLDN16, CLDN19, CYP24A1, FAM20A, FOXI1, GRHPR, HNF4A, HOGA1, HPRT1, KCNJ1, MAGED2, MEN1, MOCOS, NHERF1, OCRL, SLC12A1, SLC22A12, SLC26A1, SLC2A9, SLC34A1, SLC34A3, SLC3A1, SLC4A1, SLC7A9, VDR, WDR72, XDH
